Paper: PMC3508845
Gene lists read by software from the paper's tables and supplementary files (Rummagene). Names were converted to human gene symbols, whatever the organism studied; row order is not kept.

Column: 1756-9966-31-61-S5.xls-Sheet1-Unnamed_1
Caption: our array data, and this result was validated via the real time RT-PCR Figure **5**  Additional file 5 The genes with promoter hypermethylation in the non-irradiated tumors  Click here for file
Genes (1623): NRXN3, EDARADD, PCSK6, YIF1A, PRKAR1B, WDR35, RBMY1J, ADAMTSL3, ACSF3, TMC5, CTNNB1, HTR7, CYFIP1, HBM, BCAR1, LRRC10B, FSTL4, MBP, RGP1, KIF5C, UBP1, SDF4, CAMK2B, SHE, CYP26C1, NOC4L, NPTX1, VWC2, HIC1, MRPS5, ATG16L2, ROR2, GPR158, SMCO4, VRK2, DGKD, CMTM2, CFAP46, EIF4E3, PSMA7, TYMP, MLYCD, YDJC, HS6ST1, ASB13, FLII, MAN1A2, PNCK, GALNTL6, FBXO21, AP3B2, NCOA6, SEPTIN9, S100A10, ASAP2, LRP4, VTI1B, CRIM1, TARBP1, CYLD, BCL2L10, PREX2, NCOA7, SNX9, TUBA3E, BNC2, CXXC5, RP9, GNB4, AMZ1, GRB2, HPS3, RBMY1E, TMEM229A, PTTG1IP, ATAD1, REPS1, HOXD9, SEZ6L, BFSP1, LAMA3, LHX8, PCDHA3, SCT, ZNF569, MACROH2A2, HADH, CACNA1B, PLLP, SDHAF1, SLC12A2, RPRML, CDKN2AIP, SOWAHC, GDF7, ZNRF4, GDF10, ONECUT3, KMT5B, SYCP1, GBX2, OSBPL6, SKA3, EIF5, ABCB10, NLRP2, SUSD6, GRM7, SLC16A1, ADRB1, NPNT, FAM184B, HCN1, RTN4RL1, CD34, CYGB, ARL4C, PLEC, FBXL16, XYLB, ZNF667, SH3GL1, ARL16, SOX1, NALF2, DMRTC2, NUDT16L1, NTSR2, PHYHIPL, RBPJ, LPAR3, GFPT2, EXTL3, STXBP2, SLC24A4, TOP3A, MAPK14, MEPCE, SPSB4, EN2, CPSF1, TASOR, RAB7A, WDR5, H2AB3, ANKRD37, AUTS2, ANKRD30B, H1-10, LIMK1, HSDL2, TPD52, TMEM185B, CCDC150, BEGAIN, DGKZ, ANOS1, CSNK1G2, KCNG1, ZSCAN12, RASGEF1C, FOXE1, PIEZO1, SS18L1, BARHL1, KHDC1, CRTAP, ANKRD34C, CAPN15, FBLL1, SALL1, TRIM58, USP31, F8A3, GORASP1, ICA1L, GAB2, H3-5, CDK5R1, GPT2, GRIN2A, PCYT2, IGSF11, CXorf49B, TALDO1, HLX, EIF4E1B, GRK4, LIN54, HENMT1, WNT3A, KCNJ5, MAP9, SRPK3, PTPN1, RIPK4, B4GALT1, ZDBF2, SAMD11, RASEF, PDHB, ELOVL4, SOCS7, GOLM1, ZFP3, NOC2L, SACK1H, TEX28, COL5A1, PFN2, AADAT, DKC1, SSBP3, GAS6, PDXK, MARK1, NEO1, CIDEA, SLC9A3, H2AJ, TRIM36, RAD51C, SORCS2, FAHD1, ODC1, STUM, POM121L2, MAP3K4, ABCA2, S1PR4, ZNF331, MPPE1, TRIM65, BARX1, ACTB, EBF4, TK2, CNNM4, MGME1, ERMP1, DDX31, RASGEF1A, SIX2, KCNIP3, TSHZ3, ZDHHC2, RAD23B, CDNF, ERC1, BMP8A, GALR2, SACK1E, RASA3, ARIH2, BNC1, PABPC1L2B, ARHGAP4, CAMSAP1, INSM2, PHYH, BAHCC1, LRIG1, PAQR9, SLIT3, FOXRED2, FAM181B, SLC35E1, ACAD9, PYGO1, RHPN2, TRIM8, DGKQ, CHRNA3, NECTIN3, ASH1L, PDE8A, ZCCHC18, PLCG1, OBSL1, TIMM21, ELOVL2, KIF21A, GPS1, ARV1, TBX5, CA3, PRR20D, DHCR24, ELMO1, COPS9, LRRC8D, G6PD, CYTH1, POU4F1, C10orf88, KIF1B, USP11, KDM6A, RGCC, ABCA5, DMRT2, VHL, HDAC4, ZNF200, MAP3K5, TM2D2, IFT122, PITX2, FIGNL1, PRR20B, F2R, SACK1D, SDK1, PRDM14, ACVR2A, B3GALNT1, CYP24A1, SIK3, BMPER, CHD7, LONRF1, ZXDC, ANXA11, KMT2A, AP1M1, SPECC1L, GLOD4, TUBA3C, ADRA1D, GATA2, MAL, MEST, SLC25A10, PPP2R3B, SERTAD2, MFAP3L, NUP58, PNMA8A, AKR7L, FAM174C, DPEP3, PIK3R5, HDHD5, RAB24, ADAM9, GJC1, SEPTIN10, GNAI1, CNST, EIF4G1, AP4E1, H2AB2, MIB2, ECRG4, CTBP1, CMPK2, BMP2, IFFO2, EME2, FGFRL1, SLIT1, FAR1, FBXO31, COL4A2, EEIG1, UBE2L6, CLK2, FKBP4, MYRIP, SLC38A10, AMPD3, ZNF829, SRD5A3, RNF213, ANKRD20A1, FOXD4L1, NPY, RNF187, PQBP1, ATG16L1, GRHL1, RELT, PABPC3, SLC16A6, ARFRP1, UBE2Q2, MAP4K3, UBE2G1, ZNF554, NADK, G0S2, HGS, CSTF2, FAM151B, RELN, NICOL1, HS3ST6, OLIG1, MEGF10, LRRC56, SEMA5A, CDC34, MCM6, ZNF382, INA, SCO2, CHSY3, MAFA, GGTLC1, MTMR12, MDGA2, H1-4, GLTP, TAFA5, USP19, GRID1, TBC1D9B, HORMAD2, HOXD11, BCAP29, DSTYK, TSPY4, UBL4A, LRRN2, CDH20, LIMD1, HIVEP1, KCNG3, C15orf61, ANKRD6, NDOR1, PPP1R2C, ABHD15, SH3RF3, DPYSL4, CCNY, PRDX4, EPB41L4B, AKR1E2, SNAI2, DEPDC7, ASIC2, ZNF135, SLC25A24, RDH10, TTC31, DRD5, ANKLE2, ADCY1, MLF1, ADAMTS20, ADAMTS2, IGFBP2, BRD3, CLDN18, AGPS, MGAT5B, STAT5B, PPIC, NKAIN2, PGR, ISYNA1, MRPS6, ITGA2, ZNF517, SOWAHB, FAM24B, EDNRB, ZFP91, DCAF12L1, SSR4, TRAPPC10, DPM1, SLFN13, FAM184A, TFDP1, LARP1B, FZD3, ABLIM2, XPO4, ZNF574, CHCHD4, NQO2, CCNA1, CCDC177, B4GALNT2, VASH1, DDHD1, OTOP1, MAPK11, SPMAP1, TMEM80, IL12RB2, ZYG11A, ZNF792, AIFM3, C1QL2, KLHDC8B, NGB, UCKL1, RPL13, FGF4, ZNF75A, CNTNAP3, CCSER1, SLC26A8, SIX6, FTH1, WNK3, YPEL1, WNK2, OLFM1, CYTH2, SETX, REEP3, GFOD1, CLDN6, SS18L2, GPR6, FBXL6, HBQ1, SLC30A1, PEG10, SLC25A39, RANBP9, MAPKAPK5, MATK, DLX6, LIN7B, DMRTA2, VPS26B, NECAB1, ACAN, DNAAF2, PRKAG2, ERI3, PDSS1, PLD1, ZNF519, SUPT20HL2, CADM1, IGFBPL1, TUBB8, ZDHHC14, RFNG, SKOR1, VSTM2B, HOOK3, CHRDL2, RNF157, ASIC3, GCNA, FZD5, USP28, PPM1E, CSGALNACT2, CCT4, STK11, PGGHG, NEUROG1, COMP, EVX1, RUNX3, SPDYA, CFAP97, HCFC1, HELZ, GAS2L3, CACNA1E, SLC46A3, GDF1, MTSS1, PRPS2, CNKSR2, C8orf76, ECHDC3, LMO4, TCF15, CXCL12, PTGES2, AGO3, ENTREP2, HUS1B, ARHGEF12, SELENOO, TMEM171, HSPA12B, PLA2G7, SALL3, TKTL1, POM121L12, FAT4, GNA14, OXLD1, SNX13, SYT15, ZNF367, BNIP3, INTS1, NSD1, LONRF3, CRAMP1, PAFAH1B1, PRRT3, CCNQ, MSANTD1, RPS6KA6, PHF2, PCDH9, NALCN, DUSP26, TCP11, LYPD4, POU3F1, TMEM25, UCN, LSM14B, SAV1, NRP2, ZNF260, GPR26, PROCA1, KIAA1217, TXNDC5, ADGRA2, SLC15A4, MBOAT2, NXPH2, SYCE1, TJP2, MAP4K4, ERRFI1, HNRNPA0, BMAL2, CCNO, PTF1A, ADAMTS10, JMJD8, COX4I1, B3GAT1, TMEM260, TCF7, MARK3, DEAF1, SHISA6, DLEU7, UPK3A, RGS7, MMP28, DLX1, FOXD3, CDO1, AJM1, LTBP2, FMNL1, RUNX1, FOXC1, ZNF32, CTDSPL, ARHGAP6, DPYS, ANTKMT, GDI2, PDE7A, CRYAA, PSPH, MESP2, RTKN, RNF130, FKBP6, PRKCB, CDH24, PCED1A, ANAPC11, GPSM3, AGBL4, STAC2, GP1BB, SLC37A1, CBLN1, AHCTF1, PIM3, ZNF787, TLX1, LRRN1, TRAK2, MOV10L1, MAP1LC3A, PCDHAC1, IRX4, ENKD1, CMPK1, CEBPG, GNE, KCNS2, PRDM5, PRR20E, ANKRD30A, LSM7, ICA1, PUSL1, OGFRL1, BMP3, NPEPL1, NPTX2, PPP1R14A, DIP2A, NLGN1, NRG3, MCOLN2, MRPL40, NGEF, TACC2, JUND, HAND1, DNMT3A, FAM120B, PRKAB1, POTEA, CRMP1, ADAM12, H3-4, PRDM2, FAM177A1, SULT4A1, SIM2, LAMC3, SFMBT2, TTC21A, ATOX1, ZPBP2, UBE2M, P2RY1, ALX1, FAM20C, GMCL1, PFN3, MAP1LC3B, MCMBP, TEX14, ENO1, F8, HP1BP3, PRKCZ, MKI67, TRIM73, COL9A3, PRR23B, NR1D2, STBD1, MMP25, GPR150, GSTM5, PPP1R3G, PPM1M, RET, BRD7, TMEM187, HS3ST3B1, NEUROG3, TIAM1, GOLGA8A, TFE3, TMEM201, SLC2A13, WNT1, SPG7, DAZAP1, CPD, RBM20, CGN, KLHL35, FBRSL1, BHLHE23, OR2L13, ZNF518B, CLMP, TEX55, KANK1, FRAT1, DYNC1H1, DVL1, UBALD1, HIC2, FRG1, LFNG, RPL39L, F8A2, FOXN4, BOLL, RIOX1, MRAS, GJA3, ADIRF, SAFB, ZDHHC22, CMTM1, DISP3, ALK, DNAAF6, KY, RBMY1A1, M1AP, DAPK2, ZIC4, ZNF529, TATDN2, RALGPS1, SOS1, PCDH10, SKP1, TBC1D24, SFRP2, ADGRA1, PSKH1, SETD2, SLC6A18, KCNK9, DIO3, NHERF1, PITPNC1, CPLX2, ADCYAP1R1, ADAP1, XPA, ALDH1A2, CDC42, GSC2, FRMD1, PPM1H, KCNN2, CCDC85C, RANBP2, QRICH2, RNF19B, ZSCAN18, RBMXL2, SOX7, ALDH3A2, LTBP3, PENK, TEDC1, ZFAND6, BRSK2, SPO11, EID2, HEYL, GALNT11, GLRB, TMEM132D, CRPPA, PPP3CC, MAP6, SLC1A2, CPEB2, ANAPC2, EDF1, RCAN1, TMEM131, KCNB1, POLR3E, FAN1, OTOP3, HMX3, DAB1, PRKACG, OSTF1, ZNF880, CABP1, IKBKG, STK10, CIMIP1, CALR, C1orf159, FAM178B, SH3KBP1, CATSPER2, FOXK2, REPS2, EPHA5, CYP26A1, ATP6V1C2, REV1, CBX2, PI4K2A, ZNF391, C3orf70, ADRA2C, UBE2L3, FOXN3, DMRT3, CALN1, RNF170, KDR, TSC22D2, RPS2, SSTR5, NOP14, RBMY1F, MXRA5, JAG1, PDZD8, TMEM47, CORO2B, PABPC1L2A, HOXA9, HSF2BP, CNR1, NCAPD3, MYO1C, TLNRD1, CARD10, RIN3, EBF3, ANKRD30BL, CMTM8, BEND6, UBN2, MLXIP, PYCR2, CYP27A1, ERCC6L2, TAF7L, ACSL1, LTO1, SLC22A3, ASMT, CRYBA2, PKDREJ, RGS6, KHDRBS3, COQ8A, AFAP1, ARHGEF10, ACP5, ZSCAN1, FLT3, ZSWIM7, SLC6A2, MADD, GPAT4, BIK, RAB5IF, TRPC3, ITGB3, SKI, TIMM44, RORA, SIX1, DDX51, MBTPS1, ATE1, SH3GL2, GPRASP1, DUSP7, GLYR1, SREK1, ST6GAL2, SLC5A3, TACC3, RABL6, SPCS3, ZBTB16, MICOS13, HACD3, NR0B1, LHX3, GSDME, TPRN, PPP1R14B, CNIH3, GSX1, ARHGEF3, SPIRE1, NOTO, FOXL2NB, PFKFB3, COL9A2, LDOC1, TTC22, LRRFIP1, SPART, NTSR1, TMEM43, TRAPPC14, SCN9A, ELOB, TNFRSF10A, ADAM33, CLN6, SOX30, SRSF2, SGCE, NRDE2, RGPD5, SPECC1, KHDRBS1, PPP1R1B, DDX41, ALYREF, GNAL, LEF1, CTNND2, SFRP1, SLC35F3, CLIP2, DAZL, CA10, SNX5, STOX2, KCTD8, HSF4, ADAM19, ARK2C, TUBB4B, ATP5F1D, CRISPLD1, PDE10A, UTF1, SAFB2, NKX3-2, PRELID1, DENND6A, TIGD5, SPPL2B, RIMKLA, SIPA1L3, PDE4D, SLC25A6, GNMT, EFCC1, MIF4GD, PDZD4, RPL18A, CIAO3, HAND2, NUP210, B3GALT6, IDH3A, SHROOM2, TBC1D20, CIPC, ROGDI, CLCC1, TBXT, PDF, OSBP2, KIF1C, MTCL2, SPR, H2AZ2, FGF12, RELA, BAIAP2, PROSER2, PLCE1, PDCD6IP, TSPY3, DTYMK, TMEFF2, PAXIP1, XRCC3, PGS1, BLOC1S4, GFRA1, MEX3D, HNRNPDL, CTBP2, ICE1, SYN1, ASCL2, OPCML, BTBD10, LRP6, TSEN34, NUDT3, MBD4, MVD, ANKRD13B, KMT2C, LBX1, INSL6, SFMBT1, ESR1, COA5, SANBR, COG1, PRKCQ, SMCHD1, TXNL4A, SERINC5, VCL, SLC6A3, COX19, DNM2, SPINT1, IZUMO2, H2AB1, PDIK1L, MUC4, EIF3B, NLGN4Y, CAPRIN2, SGPP1, ANKRD53, MACROD1, BMP2K, TDRD10, CALM1, MTERF4, NSD2, S1PR5, OTUD1, ARRB1, COLEC12, OTUD4, DNM3, ELAVL1, DENND11, TBC1D14, NKX2-6, CCDC137, UNC50, ADARB1, SH2D3C, CNOT6, TAB3, VDAC1, POTED, CCT6A, ABO, WNK1, SPAG6, DAP, GNG4, RIMKLB, SNX32, EXOC3L2, CUX1, ABCA3, RNF32, ANKRD34B, UBN1, B3GAT3, GPR161, ADRM1, TMEM243, ITGB5, ZCCHC13, AGPAT3, KCNE1, RAMP1, CDH7, IRF2BP2, CHST5, CYS1, PXDN, NWD2, DYNC1LI2, PGP, HBA2, DCAF4L2, CDH23, FOXL2, CETN1, ADRA2B, CNKSR3, CANX, KDM7A, ADAM23, ROCK2, ADCY8, TRIM25, HSPA14, C8G, PRMT6, NOG, OXR1, SYDE2, SLC7A6, SLC25A2, CABLES1, HOXD1, IQGAP1, NRG1, FAM3C, ASPNAT, FNDC1, HES4, IRF1, NEFM, ZBTB34, DOCK5, GRIN3A, NMRK1, TUBA3D, KCNH2, OVCA2, PACS2, CACNA2D3, PREX1, TRIM4, PDK1, CNOT6L, TMEM132E, FOXD4L3, COX5A, CUL4A, SLC1A5, IRS2, INSYN2A, HIRA, RPL8, NKX2-1, PBX3, MROH1, ZDHHC8, SARM1, ACAP3, NUDT4B, LDLRAD4, ZFP82, NAA10, ASL, HMGA2, VWCE, WIPF1, GAN, SLC35E2B, FAM78A, BCAP31, FADD, CBFB, RPLP2, RXFP3, NPBWR1, DNAH11, TRIM71, RGPD8, NEDD4L, STK24, POU4F2, NOCT, SELENOV, UVSSA, ZFAT, PRR20C, STEAP1, CSNK1G3, NEFL, TFEB, MINAR1, SYNDIG1L, CNTFR, SCX, SGK1, HTRA1, PTPRM, TDRD6, ZNF496, SLC2A11, MCAT, DEUP1, CHST10, FZD8, VWA5B2, TRIM50, CD47, GPS2, AGAP1, FBXW5, CACNA1C, CXorf49, EMX1, IKZF1, TACSTD2, BARHL2, SMCR8, SLTM, TRIM74, JOSD1, KCNMA1, COL12A1, NID1, SCN8A, DOCK9, CPM, RGPD3, SLC5A8, SLITRK2, FAM81A, SH2D5, GPR27, DICER1, NEURL1, INCA1, ZNF418, SLC18A2, CRACDL, RRP1B, WDR27, PLAAT1, IL15RA, WDR43, PNMA1, ZNF653, PIP5K1B, RAD23A, DPY19L2, BBS5, WTIP, EEF1D, NPTXR, EPHA6, ARHGEF28, HACD4, NUDT19, FAF2, EGR4, AKAP19, ADD1, TSPYL5, SNAP91, ATP9B, SLC35F1, PCID2, TMEM203, MRPL20, PHF13, LRRC49, RBMY1B, NOTCH1, ZNF577, OOEP, MTHFD2, HECTD1, TBC1D8, ST3GAL5, ST8SIA6, EZH2, DST, VAPA, ISM2, OTUD3, SNCAIP, METTL24, RBM44, STARD7, SETD4, MAGEA4, GLB1L3, EIF4EBP1, MCUR1, PIAS4, PTPRA, TXNDC11, IGFBP3, PAIP2B, ATXN2L, STRBP, MT3, SHISA2, HECW2, CREBBP, MNX1, MATN2, YWHAH, NNAT, ATG4B, CILK1, MED12L, IMPDH1, FAM217B, NR2E1, ZCCHC2, SF3B2, ZFYVE21, MAPT, HASPIN, ARVCF, ACVRL1, STK32B, CEBPD, PTPRT, RGPD4, ANKRD36B, CDC42EP3, DUSP21, NEFH, RNPS1, HINT3, REEP4, SOX11, SEMA3C, C16orf86, UNC5C, ZGPAT, TBX18, WWC3, SIK2, CNIH1, COL4A1, WDR88, KCNK1, S1PR3, FAM168B, SLC52A2, HSP90AA1, CFAP100, WDR17, IBA57, MRM3, MFSD12, KLF15, SSNA1, ATAD2B, CBS, DIPK1A, REC114, GRM6, ATRN, CARHSP1, PON3, NRROS, ZNF586, ZNF568, SCNN1B, RBM15B, HOXD8, ATF3, RNF113B, DGKI, WASF3, KCNH5, FZD7, G3BP2, ZIC2, GLI4, TMX4, MFSD11, HRAS, EEA1, DUSP5, ANPEP, FNDC3A, CHIC2, ENOPH1, SIRT7, DCAF12L2, KCNA7, NPAP1, ZNF839, PRR23C, ICMT, CTSD, ADAD2, RAB6B, INSM1, TMEM250, SLC22A23, OPLAH, UBE2N, MKNK2, ADAM32, NID2, TSEN54, CDH2, FBXO15, ANK1, RGMA, STK39, TLX3, DSE, GPC4, TRIO, EFHD1, PALM2AKAP2, TTC7A, PPP4R1, PRR20A, SAMD5, LPCAT1, TRAF2, MSX1, WDR87, WIPI2, PPFIA1, SOD2, HACD1, PLXNA4, ALKAL2, LHX1, C1QTNF12, GDNF, IRX1, CTXN1, PGCKA1, ZFP2, PTGFR, PYGO2, CLPTM1L, ITGA9, EMC8, ANKRD45, TSPY1, ARHGEF17, MSH6, IDI1, SHISAL2A, MAGI2, ADCY5, HES6, MAPK8IP2, KBTBD11, USP44, AMZ2, MNMIP1, DCBLD2, P4HA2, FSTL1, ABR, SMOC2, CLDN11, GALR1, SLAIN1, HECW1, PDZRN3, QTMAN, NETO1, ABCB4, FZD10, ABHD17C, TEX30, ABHD12B, ELAPOR2, LRP2, CDC42BPB, ESYT3, PLXND1, CBFA2T3, TTC19, DOCK11, AJAP1, ELOA2, SSU72, FASN, SRPK1, RAB41, POPDC1, RGS22, FRMD3, TGFBR3, GDF6, EXOC6, ZNF132, CFAP92, NKAIN4, EXOC6B, ID1, PPP4R3A, FKBP5, GALNT17, MAFB, F8A1, VMA21, CYP51A1, NSUN5, WNT9A, PCDHB6, AKIRIN2, SMURF2, WDR55, SLC35D3, PCDHA7, RUFY1, SNX19, ATP2A2, VPS16, HSPA12A, ATP10A, C5orf52, UBR3, FOXF2, ESRRG, GCHFR, ARNT2, SLC10A4, MRPS26, PDHA1, LSS, PAWR, RBMY1D, PLPP1, ATP6V1H, ADAMTS12, CHAT, HSD11B1L, CSRP1, USP3, DHODH, GRAMD4, ADAM15, RGS11, PEG3, NETO2, VWA1, TRIM28, NRXN1, MGAT3, SMTNL2, SBF1, NRXN2, TTC28, MTHFD2L, OSTM1, NRCAM, VAMP7, MRGPRG, MMP23B, ACACA, TWIST1, ZIM2, PRTG

Column: 1756-9966-31-61-S1.xls-Sheet1-Real_time_PCR_primers
Caption: DNase-treated total RNA extracted from each tumor sample was reverse transcribed using the Transcriptor **1**  Additional file 1 The sequences of PCR primers  Click here for file
Genes (8): WNT9A, BMF, BNIP3, RFWD3, HASPIN, CDKN2B, MAPK8, DNMT1

Column: 1756-9966-31-61.pdf-4-GENE_NAME; 1756-9966-31-61.nxml--GENE_NAME
Caption: time RT-PCR Figure 5A. These data suggest that DNA demethylation might be involved in 1**2**  The irradiation-induced genes with promoter hypermethylation in the non-irradiated tumorsDRD5PFN2SKIWNT9ACXorf12BNIP3CHST10PNMA1C18orf55TRAK2LRRC49EPB41L4BUSP31GSG2ATAD1MGC16385TCEB3CLONRF1SAMD11SLC35E2
Genes (18): TMEM187, PFN2, LONRF1, ATAD1, HASPIN, SKI, USP31, DRD5, TIMM21, TRAK2, CHST10, WNT9A, LRRC49, PNMA1, EPB41L4B, SAMD11, SLC35E2B, BNIP3

Column: 1756-9966-31-61-S2.xls-Sheet1-GENE_NAME
Caption: microarrays were used to characterize the gene expression changes in NCI-N87 tumors between the 1**2**  Additional file 2 List of genes induced or repressed by 125I irradiation. Fold change and P values are the results comparing treatment group to control group  Click here for file
Genes (402): GALNT6, BBS2, GET1, PEPD, CEP104, EIF5, UBQLN1, ATF3, TESK2, GRK5, MAPT, BMF, COQ2, MTCL2, TIMM23, SGTB, MFAP3, HASPIN, H6PD, AGFG1, KNSTRN, ZBTB26, HS6ST2, NMNAT1, MTCP1, ELL, SLC49A4, FERMT2, SAP30L, EPHX3, CIBAR1, PCK1, CENPH, PDE9A, AKT1, DEPDC5, MYH10, CHAMP1, PEAR1, TNFRSF10B, ZKSCAN8, SAR1A, HAUS5, GCC1, EML1, PPP1R3C, CBR3, LATS2, SLC41A3, ASAP3, ATP6V1D, UBP1, MICU1, STAT2, SND1, CLCN4, LANCL1, NEK9, NICN1, PIK3C2B, DKKL1, ATP9A, HNRNPLL, TBC1D31, CCDC77, RAB8B, PRB2, ALKBH3, KDM8, USP30, CDKN2B, RWDD4, PNMA1, CSPG5, NDRG3, UBXN2A, PRORP, PRM3, POT1, MAPRE1, PARP1, EXOC3L4, APH1A, MRPS22, TRIM35, CCL28, NOC3L, INPP5B, LRRFIP2, COX15, AIFM2, UGT3A1, SMPD1, TIMP2, FAABTP, HS3ST3A1, APOL2, AMFR, KLF4, RCAN3, DLX2, INTS6, PIR, WEE1, SLC22A5, PARD3B, ECE1, SS18L1, UBAP1, KIFC3, RFX2, POLE3, LHFPL6, GCLM, USB1, MAPKAP1, ATAD1, USP17L2, CYP2F1, ITPRIPL1, FOXK1, RIC8B, MAX, PREPL, OR10R2, AAK1, OIP5, PRPH, TMEM187, GP6, AFG2B, TBC1D8B, CHCHD3, PIGF, PBK, LYSET, SLC35E2B, BANP, DCTD, TWNK, PARD6G, PMP22, VAMP1, KRT2, KRT20, MORN4, OSGIN1, LONRF1, CCN1, MTMR14, PKIG, ABCA3, GPATCH2L, COPS4, CDYL, TMEM63C, RNFT2, TNFAIP8, SUFU, IQCE, ACVR1B, MSN, IFT56, CDC25C, PMS2, ZFP64, GABARAPL1, ADTRP, DDI1, DRD5, ARL6IP1, ATP6V1E2, CDV3, NFYB, PLXDC2, LGALS3, HRG, ZAR1, PIP5K1A, RNASE7, CDCA4, NQO2, WNT9A, C9orf50, RSBN1, NLGN2, FYN, MEF2B, ANXA8, DCLK2, GTF2E1, H4C16, RHNO1, ADCK2, PINX1, MLXIP, CEP85, LRRC40, SLC39A14, TIMM21, OAT, CADM3, CRLF1, ASRGL1, CFL2, NR5A1, NRAS, JAK2, CNTNAP1, XRRA1, FRAT2, AP3S1, DMRTA1, APOBEC3D, PRKAR2A, DNAJC14, AMACR, JAZF1, SKA1, SLCO2A1, PPP1R26, FLOT2, RAD18, HDGFL3, FUT8, GPNMB, C6orf89, EEF2K, ABHD4, RHOBTB2, CAMK1D, TSPYL2, RNF114, TRMT2B, MYO18A, ANKRD44, AGPAT3, DEGS1, LHX4, KLHL7, LRRC59, PCGF5, DBF4B, HUS1, AVL9, ORC6, CCNG2, CHST10, RFWD3, USP31, FLRT1, PELI3, GFM2, KIAA0513, TAC4, CENPA, GNA12, DRC10, FKTN, ELMO2, MINPP1, BLOC1S3, TCP11L1, MTFR2, FNBP1, PLB1, ANKLE1, ACTRT3, TRIM3, SLC35G2, LRRC49, PPP1R10, CHORDC1, SEC24D, GNB5, ARHGAP17, H3C4, EHD4, NEIL3, HOMEZ, SCPEP1, CRYGN, MAP1LC3C, HAPLN2, POFUT3, GOLPH3, SLC35G1, ARMCX6, TPRG1L, TPM3, SUPV3L1, TXNRD1, SPIRE2, CYP17A1, MBOAT1, TCHHL1, ATP5MJ, NRP1, RBM19, LRRC4, CHRNB1, TLE3, KLF17, RRAS2, MTOR, SPMIP6, MACO1, MAPK1IP1L, MAP4, CATSPER3, EXOC7, TRAIP, MAPK8, ITSN1, RHOBTB1, CDC7, ASB7, NDEL1, HVCN1, HOXB9, PITPNM2, MPP2, FOXJ2, BNIP3, MAN1C1, CENPL, ANXA8L1, SLC7A5, COX11, NXT2, PFN2, RGMB, INTS13, TTLL7, HAP1, NPLOC4, CDCA7L, SAP130, RNF130, B4GALNT1, CCNJL, INPP4A, STK31, SPRED3, PRELID3A, GPR162, TRAK2, DUSP10, ZNF430, MARVELD1, ANO4, SMAD6, DIP2A, ZNF189, GNS, CYP20A1, SKI, CREB3L2, HEBP1, FCF1, FLVCR2, CYP1B1, GRHL3, JAK3, PHGDH, IKZF4, SLC10A1, PRTFDC1, EDNRB, EPB41L4B, SPTBN4, CAAP1, C14orf93, MNS1, CCDC82, RB1CC1, ZDHHC13, TAFA5, BCL2L11, SNIP1, SAMD11, SCD5, COMMD10, INTS12, HK1, L3HYPDH, BCAN, GLE1, SACK1C, P2RX7, E2F2, ELOVL3, GNPDA2, HSD17B11, FECH, CCDC125, UPP1, UST, TAP2, BCORL1, MT1H, RBBP5
